Source: Rummagene, which extracts columns of genes from supplementary tables. Genes are given as human symbols even where the study used another organism, and not in the table's order.

Genes (25): IFNG, TNFRSF18, CTLA4, BTLA, CD3E, GZMB, CD8A, TNFRSF9, CD27, EOMES, ICOS, CD40LG, LAG3, LAMP1, CCR7, CD47, CD8B, FASLG, PRF1, GNLY, CD69, GZMA, IL2RA, TNFRSF4, HLA-DRA
Column: JEM_20240045_TableS2.xls-Functional_sigs-Table_S2_Gene_signatures_used_for_analysis_and_annotation

Genes (29): DUSP6, EGR2, SLC29A3, HSPA1A, GCH1, ADORA2A, NFATC1, NDRG1, PFKP, EGR3, IRF4, NR4A3, E2F2, RNF128, ADORA2B, LAG3, CTSE, NR4A2, GADD45B, E2F1, EGR1, RGS16, FYN, TNFSF11, HLF, ZFP36L1, JARID2, F2R, RNF19A
Column: JEM_20240045_TableS2.xls-Functional_sigs-Unnamed_1

Genes (8): GADD45B, ADAMTS6, SPRY1, GPNMB, SOAT2, NRN1, HAVCR2, NIBAN1
Column: JEM_20240045_TableS2.xls-Functional_sigs-Unnamed_2

Genes (7): FASLG, PRF1, GZMA, GZMB, EOMES, TBX21, GZMH
Column: JEM_20240045_TableS2.xls-Functional_sigs-Unnamed_3

Genes (42): JUN, IL10RA, TP53, NFKB2, MAP2K1, SLC2A3, MAP2K2, BCL2, TGM6, IFNG, BCL2L1, CCR6, NFATC1, IL2RA, FASLG, MAP3K5, IL1R1, TNFSF10, TNFRSF1B, GAPDH, FAS, TRAP1, CSF2, TNF, TRADD, NFKBIE, SRC, IL5, SLC2A1, ITK, ALDOA, IFNB1, IL4, CXCL8, IL13, CEBPB, ITGA6, MIF, VEGFA, FKBP4, IL6R, FOS
Column: JEM_20240045_TableS2.xls-Functional_sigs-Unnamed_4

Genes (26): RNF31, FCN1, IFITM1, GPR174, MRPS24, DNLZ, CRIP1, KLF2, AHNAK, EPHX4, CYBB, GABARAP, LIME1, WBP1, RNASEK, NHERF1, IL32, TRAPPC5, S1PR1, ZGPAT, VCAN, NME2, MNDA, S100A8, ZNF862, SPI1
Column: JEM_20240045_TableS2.xls-Zhang_NKsigs-CD56dimCD16hi_IL32

Genes (82): IL18, ZNF66, OAS1, CMKLR1, RNF31, GABARAP, CXXC5, ANGEL1, IFI44L, CAPN5, XAF1, ZER1, PWP2, DTX3L, IFI44, CCR1, MGAM, NBPF1, GIMAP7, LGALS9C, GIMAP8, CX3CR1, TIPE2, DENND2D, TRAPPC5, OAS2, GSTM2, ZNF841, PLEK, MX1, TRANK1, KLF2, ZNF775, ERMP1, SLFN5, RGPD8, MYBL1, TMEM204, NOMO2, NBPF10, SEPHS2, LGALS9B, IFITM3, USP18, COLGALT2, MYO1E, KLHDC7B, DAB2, LRRC43, LGALS9, STAT1, SPTLC3, CEBPD, SULT1B1, NR1H3, GSN, CD300C, CARD6, SLCO4C1, IGF2R, NREP, STAP1, RSAD2, CYSLTR1, DAPK1, IFITM1, CSF3R, PCDH1, CTU1, CD38, EDC4, CMPK2, PRH1, DHX58, ARHGEF18, SCRN1, BCKDHA, PARP9, POLD4, MATR3, GSTM1, IKZF2
Column: JEM_20240045_TableS2.xls-Zhang_NKsigs-CD56dimCD16hi_CX3CR1

Genes (6): NACA2, BEND7, ZNF90, FAM184B, GHRL, DUOX1
Column: JEM_20240045_TableS2.xls-Zhang_NKsigs-CD56dimCD16hi_ZNF90

Genes (82): NFKBIZ, ARL4A, RGS2, SOCS3, TNFAIP3, NUPR1, DUSP2, BTG2, PMAIP1, COLEC12, FABP4, SCGB3A1, CTSH, SGK1, CD68, FOS, SERPINA1, TNF, SLPI, ALDH2, CFD, NFKBIA, CCL4L2, ID1, AREG, KLF6, LYZ, IFNG, CD69, C1QB, MSR1, DUSP1, IL1B, CCL4, ZBTB10, EGR2, GADD45B, RNASE1, C1QC, OSM, PLK2, ATF3, GPNMB, BIRC3, MZB1, CAPG, TSC22D3, CSRNP1, KLF4, IER2, MGP, C1QA, PHLDA1, APOC1, APOE, SPP1, MAFF, EGR1, NR4A2, CCL3, IER3, FOSB, SDR42E2, GPR183, IFI27, MARCO, CXCL2, FN1, CD9, RGS1, CCL18, CTSL, ARRDC3, CXCR4, CXCL3, HLA-DRA, ANKRD28, ZFP36, SERPING1, JUNB, JUN, PPP1R15A
Column: JEM_20240045_TableS2.xls-Zhang_NKsigs-CD56dimCD16hi_NFKBIA

Genes (198): PSRC1, FBXO5, CDK1, CKAP2L, NEK2, CENPA, FEN1, MCM7, MND1, PAQR4, SMC2, SAPCD2, TOP2A, HJURP, NUSAP1, RTKN2, CCNB1, ATAD5, KIF24, RFC3, TICRR, CCDC150, ARHGAP11A, C21orf58, BRCA2, KIF18A, ORC1, GINS1, BRCA1, PCNA, POC1A, CDC25C, HELLS, ARHGEF39, MCM2, MELK, BIRC5, BUB1, E2F2, EZH2, CCNE2, RDM1, GINS2, DEPDC1B, PRC1, TYMS, STMN1, AURKA, NEIL3, SLC27A2, ANLN, PLK4, MCM4, PKMYT1, POLQ, ATAD2, CCNB2, SLC29A1, TUBA1B, RAD51, DSCC1, NEURL1B, E2F1, MXD3, CHEK1, PRR11, ERCC6L, CDC25A, EME1, SMTN, CLSPN, HMMR, SACK1D, TPX2, CENPH, RAD51AP1, CCNA2, CDC45, SHCBP1, DHFR, SYCE2, XRCC2, CENPN, TRIP13, NDC80, KIFC1, DYNC2I2, PTTG1, NRM, CCNE1, DIAPH3, CENPI, BRIP1, KIF23, DTL, KIF4A, CDC20, CDKN3, CIT, TTK, PHGDH, KIF2C, TACC3, FAM111B, BUB1B, ZWINT, UBE2C, GMNN, RAD54L, PSMC3IP, CDT1, ZNF367, GGH, ASF1B, TMSB15A, ESPL1, CNTLN, MAD2L1, ECT2, TRAIP, UBE2T, ASPM, RIBC2, DEPDC1, KIF11, SPC24, DLGAP5, IMPA2, GTSE1, DMC1, RACGAP1, CDCA3, RRM2, TROAP, NCAPG2, CENPF, ESCO2, GAS2L3, CEP55, FANCI, WDR62, SMC4, SAC3D1, CDCA2, HMGB2, DNA2, TCF19, POLE2, FANCD2, MKI67, RMI2, AURKB, NCAPH, MYBL2, PBK, OIP5, CENPW, KIF14, MCM10, CENPE, EXO1, E2F8, CENPU, SKA3, NUF2, CKS1B, SPAG5, ORC6, RUMY2, MBOAT2, CDCA8, CDCA7, CDC6, TK1, NCAPG, CCDC34, STIL, CBR3, FOXM1, KIF18B, KIF20A, CENPM, NT5DC2, KIF15, CDCA7L, PLK1, SPC25, AUNIP, RECQL4, ERI2, FBXO43, E2F7, CDCA5, RUMY4, CTNNAL1, SKA1, APOBEC3B, HMGB3
Column: JEM_20240045_TableS2.xls-Zhang_NKsigs-CD56dimCD16hi_MKI67

Genes (198): RASGEF1B, ARG2, NAB2, MXD1, KBTBD8, PLIN2, BTG2, PMAIP1, HSPB1, SLC16A1, OSM, NFKB1, IER5, EGR2, KLF4, DYNLL1, ID1, THBS1, SNAI1, BTN2A2, TNFRSF9, MPZL3, JUNB, IER3, RGCC, HSPA2, RELB, ELL2, EIF4A3, RGS16, NR4A1, TSC22D1, HSPA6, GADD45G, NKRF, BPGM, MRPL18, MAFF, HSP90AB1, GEM, HSPA1L, RGS1, DNAJB4, NABP1, ARL5B, C17orf67, SGK1, DNAJA4, EGR1, PHLDA1, KLF6, RBBP8, RND1, HSP90AA1, FOSB, IFNG, BCL6, IRF8, CCL4L2, RGS2, DLX2, FAM53C, CTNNAL1, GPR35, CREM, RASD1, RBKS, RIPK2, FOSL1, PHYH, NFKBIA, NOTCH4, TNFSF14, NEU1, KDM6B, DUSP10, LDLR, RRAD, ZNF331, ZNF10, MMP9, RNF122, PLK3, TNFAIP3, HSPE1, FSCN1, DUSP1, DNAJA1, ULBP2, DUSP2, DEDD2, B3GAT2, FKBP4, TNF, UBE2S, IFRD1, PDE4B, ERRFI1, TUBB4B, TUBB2A, CSRNP1, SLC19A2, AMD1, PTGER4, CASS4, FAM13A, NR4A3, ZC3H12A, ICOS, PHLDA2, CHORDC1, SERPINH1, SERPINE1, ATP1B1, KCNA3, BIRC3, SLC5A3, MLF1, PFKFB3, TNFRSF12A, HES4, TIPARP, ATF3, TAGAP, LMNA, RASL11A, EGR3, NFKBIZ, PLK2, TCP1, XCL1, CKS2, CDKN1C, HSPA1A, NFKBIE, AHSA1, AREG, DNAJB1, NAF1, ARL4A, SPRY1, GPR18, MAP1LC3A, MYADM, ICAM1, DNAJB6, LETM2, MCL1, CD83, BCO2, PPP1R15A, NR4A2, RHOB, DUSP4, IER5L, BAMBI, HSPA8, FOS, ZNF597, HIC1, DDIT3, B3GNT5, TIFA, MUC12, ARL4D, ID3, CD69, GLA, SPRY2, CDKN1A, JUND, HSPA1B, STIP1, HSPA4, RAB30, TNFSF9, TRAF1, ZFAND2A, NLRP3, BAG3, VEGFA, ADM, STX11, HSPD1, CACYBP, CYSLTR2, TOB1, JUN, AHR, HES1, ANKRD37, PGF, SERTAD1, DUSP8, HSPH1, GADD45B, TSPYL2, DUSP5
Column: JEM_20240045_TableS2.xls-Zhang_NKsigs-CD56dimCD16hi_DNAJB1

Genes (176): B3GNT7, NCR3LG1, GFPT2, DNAJB6, LDHA, SIK2, PHLDA1, BIRC3, BHLHE40, TUBB4B, RGCC, EPAS1, MAP1LC3A, SMAD7, RELB, PDE4D, HIC1, JMJD6, RGS1, PFKFB3, JOSD1, MAFF, ULBP2, SYAP1, JMY, ARG2, IRS2, SKIL, AUTS2, RARA, SAMSN1, PLEKHA2, LMNB1, LMNA, CHD1, DDIT4, GZF1, PNPLA8, IER5L, CXCR4, IL21R, CKAP2, SLA, GPR35, CD55, CENPN, YPEL5, TP53INP2, BIK, ANKRD37, DUSP4, BCL3, DUSP2, CSRNP1, KIR2DL4, PDE7A, NR1D2, SLC16A3, CFAP210, RGS2, ENC1, NR4A3, TRAF4, NFE2L2, HEY2, BRMS1L, RALGAPA1, BAIAP2, PLK3, GSTO2, SC5D, TNFAIP3, CKS2, CHMP1B, SLA2, RANBP2, CHRNE, SLC2A3, BCL6, VPS37B, EZR, SOCS3, SLC1A4, ETF1, PDE4B, UAP1, TUBA4A, ZBTB21, DUSP8, DNAJA1, DUSP5, ELL2, USP36, NR4A2, FAM222A, SYTL3, SDCBP, POLR2A, RCOR1, PLAUR, FAM177A1, DHCR7, TSC22D2, CTH, SPATA2L, JUND, PIM3, JAG1, PER2, ITPRIP, CREM, AHI1, RGS16, TNFRSF12A, RASGEF1B, TGIF2, MCL1, RBKS, TNFRSF1B, IFNGR1, GABARAPL1, ATP1B3, LATS2, SLC7A5, TIPARP, HSPD1, METRNL, TNFSF9, NFKB1, MAFG, CYP51A1, WDR47, RBBP8, ZC3H12A, ZBTB1, CD83, IRF4, CDKN1A, BRAF, CLCF1, UBE2S, CDK17, SLC43A2, SERTAD1, CHKA, EMD, AVPI1, BTG2, RBM38, FOSL2, ANKRD9, PMEPA1, HES4, REL, CHST7, PIK3R1, ZFP36, MYADM, SPAG4, PWWP2B, AREG, MAT2A, KBTBD8, ZNF331, ERRFI1, KDM6B, SMAP2, FBXO34, SLC19A2, NR4A1, ABLIM1, ZDBF2, BCL2L11, C17orf107, TUBB2A, KPNA2
Column: JEM_20240045_TableS2.xls-Zhang_NKsigs-CD56dimCD16hi_NR4A3

Genes (55): LILRB1, HLA-DQB1, PTMS, HLA-DRB1, PERP, TTN, KLRC4, JAKMIP1, LIME1, TTC16, CD52, TGFBR3L, TUBB4A, HLA-DRB5, CD70, GZMH, FAS, CADM1, ARHGAP10, ANKRD35, NICOL1, CRTAM, CD84, KLRC3, TP53I11, KLRC2, SGCB, CDKN2A, HLA-DPA1, HLA-DMA, CDC14B, CD2, HLA-DQA2, HLA-DPB1, TRAT1, ABCD2, IL32, HLA-DRA, MSC, CD5, GCSAM, MCOLN2, CRIP1, THEMIS, TPRG1, KIAA1671, RASGEF1A, LAG3, CLUH, ACTA2, PTPRM, HLA-DQA1, RAB11FIP5, MVB12B, VIM
Column: JEM_20240045_TableS2.xls-Zhang_NKsigs-CD56dimCD16hi_KLRC2

Genes (29): DRC2, S100A4, LIME1, GTSF1, COL6A2, LAIR2, KLRG1, SYNE1, GZMH, FLNA, PLEKHG3, TKTL1, GNLY, S1PR5, ASCL2, SBK1, TGFBR3, MSC, IFITM1, SLCO4C1, PRSS23, PLEK, RAP1GAP2, ITGAD, TTC16, OSBPL5, PCSK5, AHNAK, MYOM2
Column: JEM_20240045_TableS2.xls-Zhang_NKsigs-CD56brightCD16lo_GZMH

Genes (29): TIPE2, MAL, GAB1, PLAC8, APEX2, FXYD7, RAMP1, SPINK2, TNFRSF11A, SELL, CCR7, IL7R, TMEM204, EFHC2, CNR2, CD33, GNAI1, TSPAN4, SPTSSB, PYROXD2, IGFBP4, FXYD2, ITGAX, PRAM1, C19orf38, GNLY, FUT7, FHL1, AFF3
Column: JEM_20240045_TableS2.xls-Zhang_NKsigs-CD56brightCD16lo_IL7R-RGS1lo

Genes (10): CD160, ALOX5AP, APOC1, EIF5AL1, CCL3, CCL4, P2RX5, SMPD3, SPP1, PHKG1
Column: JEM_20240045_TableS2.xls-Zhang_NKsigs-CD56brightCD16lo_CCL3

Genes (101): MS4A1, KLF2, RAB38, B3GALNT1, MMRN1, PSMA2, PCDH9, CCNG2, TNFRSF18, TASL, EVA1B, LEF1, NFKBIA, CAPG, CD300C, S100A13, FRY, GNAI1, PLK2, MFGE8, AFF3, IRAK3, LSR, TSNAX, GSN, PADI4, TNFRSF11A, GAB1, C19orf38, XCL1, SGK1, SSBP2, SOCS1, PLAC8, RAMP1, HNRNPA1L2, PPP1R9A, CLEC11A, LTB, IMMP2L, IL7R, GPR183, FXYD2, HVCN1, PACSIN1, FHIT, IL18, ZSWIM4, GPR82, LST1, CD55, SNCA, C1orf162, CYGB, DAPP1, DUSP1, AREG, FUT7, TNFSF4, IGFBP7, CD2, TMEM123, TEC, SHROOM1, SAMD10, STRADB, B3GAT2, SCML1, NPM3, GPR68, S100B, COL9A2, FXYD7, STARD10, SDR42E2, BEX5, RASSF8, THEM4, PRCD, CCR7, SVIL, LGALS3BP, SPINK2, TNFSF11, TNFRSF4, FOS, CD69, HAPLN3, FHL1, FUT8, IGFBP4, SELL, SPTSSB, CATSPER1, PRAM1, P2RY14, UNC93B1, KLF7, GPR155, KIT, CD33
Column: JEM_20240045_TableS2.xls-Zhang_NKsigs-CD56brightCD16lo_IL7R

Genes (187): CYP51A1, DUSP8, NLRP3, VDR, KPNA2, CCNB2, HMMR, SLC7A5, FOSL1, SLCO4A1, TIPARP, CREM, SDC4, ASPM, KIF23, BIRC5, CTH, LDLRAD4, PFKFB3, RBBP8, PHLDB1, GNG4, FAM177A1, TRAF4, BCL3, CSRNP1, CCNA2, HSPA1B, MAP1LC3A, EPAS1, UBE2C, EFNB2, SACK1D, RASL11A, RGS2, YPEL4, IFRD1, BIK, TRIB1, NCR3LG1, CKAP2L, RELT, CDCA5, SNX9, YPEL5, OXCT2, CDCA2, RRM2, SCT, ARL5B, TOP2A, AURKA, KIF15, CXCL16, FOSL2, HSPA2, GPR35, FAM222A, CFAP210, ELL2, CDK1, RELB, ZFAND2A, STIL, TUBB4B, GEM, WDR47, VCAM1, TUBB2A, ZNF10, NCAPH, HSPH1, NAF1, CENPN, CD83, DNAJB4, NFKB1, TP53INP2, TYMS, MYBL2, SIK2, CDKN1C, B3GNT5, DLGAP5, ZBTB21, NR4A2, NR4A1, FSCN1, SPHK1, CLCF1, TNFAIP3, BCAR3, ATP6V0C, HIC1, ABTB2, JAG1, GZF1, PTP4A1, PDE4B, NUSAP1, PDE4D, DUSP5, BAIAP2, NR4A3, RALGAPA1, SPAG4, SKIL, EGR3, ATP1B3, KDM6B, HSP90AB1, MYADM, CKS2, RANBP2, METRNL, AVPI1, PMEPA1, QPCT, DTL, CDC20, DUSP4, HSPE1, REL, C17orf107, HSPD1, NINJ1, CTNNAL1, RBKS, BRMS1L, ERRFI1, KIFC1, GNA15, ANKRD37, PRRG4, ZNF331, DNAJB1, HES4, HSP90AA1, FKBP4, RGCC, UBE2S, MKI67, ID3, JMJD6, HSPA6, ARG2, PHLDA2, TPX2, SERTAD1, TMEM217, THBS1, PHLDA1, PIM3, GTSE1, LETM2, CENPF, CDC6, DKK3, MMP9, LMNA, ANKRD9, DNAJA1, IRF4, AURKB, NCAPG, VEGFA, RGS16, WIPF3, CDKN1A, GLA, SERPINH1, LAYN, SCUBE1, DNAJA4, MARCKSL1, ZC3H12A, NXPH4, NEU1, CSF1, RRAD, ZDBF2, IL9R, PKMYT1, ULBP2, KIF2C, SPC25, VPS37B
Column: JEM_20240045_TableS2.xls-Zhang_NKsigs-CD56brightCD16lo_CREM

Genes (6): CACNB4, TTN, TTLL7, IL7R, TACC2, INPP4B
Column: JEM_20240045_TableS2.xls-Zhang_NKsigs-CD56brightCD16hi

Genes (351): KDM1B, FAR2, CCDC127, RAMP1, FUCA1, VMO1, GRAMD2B, HSH2D, TAP1, ENPP1, PACS2, CDKL5, LRRK2, SNX3, FAM3B, KATNA1, ASAP1, GRAP2, EZH2, RGCC, NLRC5, IQCE, ST7, NEGR1, GSTP1, CBFA2T3, TMEM14A, SLC25A17, SLC25A4, DIPK2A, AIM2, ST3GAL5, CHAMP1, FKBP1B, HMGB3, DEF8, AURKB, H4C3, FLNB, BIRC5, RAB30, LAG3, CDK1, PDE6G, APOL2, REPIN1, CYYR1, DST, KCNK6, TSPAN13, VAV3, LDLRAD3, LYRM4, TRIP6, ECE1, ZDHHC18, G3BP2, SLAMF7, CENPM, CLIC3, PLPP1, CDKN3, TSPAN2, CLNK, DGAT2, STK32C, PELO, ADGRG6, SEMA7A, HDAC9, CCDC74A, ACSS2, SLCO3A1, VAC14, CPNE3, UPF2, IRAK2, TMEM50B, FHIP1B, MYO9A, DBN1, HLA-DOB, GNAO1, PPP1R3G, VCPIP1, LGALS2, SRP19, TOP2A, CENPE, NAAA, RAB3IP, KCNJ2, TCEA3, MCM7, FNBP1, IDO2, GPER1, BCL2L14, FAH, DNASE1L3, TXN, DYSF, SELPLG, CADM1, EPS8L2, BCL2L11, ITGAL, EGLN3, TACSTD2, MSRB1, PAWR, PRELID2, PTGES2, PLCD1, NUBPL, FMNL2, CLEC9A, MKI67, FRY, ITGB7, QPRT, BMERB1, TAP2, NAPSA, SHTN1, WARS1, MGST1, ISYNA1, MIIP, CPVL, BTLA, CDKN2C, ZBED3, ZNF366, SCARF1, ANXA6, CCDC126, SLC46A3, CENPW, SLC35E4, MAP2K6, CD226, HMMR, CENPF, SLAMF8, ENSA, CASP2, CARM1, BEND5, SLC25A29, POLA2, BIK, RUSC1, CYB5R3, PLK1, NUSAP1, MYLK, CEP164, PPM1J, ZMYND15, CLEC4C, SLC9A9, ZNF707, MYEF2, MZT2A, LRRC42, SLCO5A1, CAMK2D, TYMS, PLOD3, AGPAT1, FCRL6, PIM2, TIFAB, REC8, TLR10, PRSS3, NCOA7, CDK2AP2, TRERF1, DCTPP1, PPT1, USP1, TOX, RAB33A, RRM2, NCALD, B4GALT4, ZEB1, SNX22, RNF8, IDO1, TPX2, IRF8, NCKAP5, GPR157, FARP2, XCR1, DAPK2, NAV1, SERTAD3, CST3, CXCL9, CCSER1, KIF16B, MAGEF1, FARS2, FLT3, COMTD1, EHD4, KIFC1, SFT2D2, CSKMT, LSM6, CLCN4, SPNS1, KLF8, RAB7B, CNFN, PMM1, LPAR5, PNMA1, FBXO27, FAM135A, FAM221A, PSMB9, ZNF516, GAMT, TPSAB1, CHN2, PPY, ZWINT, ANPEP, APOL1, CDC20, PCLAF, QPCT, TJP2, GPT2, DPP4, HTT, APOL3, NME4, CLSPN, BTBD19, MVB12B, NET1, ODC1, PAK3, USP46, ERAP2, P2RY6, CDCA7, CLIC2, SDHA, CD38, TP53RK, QTGAL, LRBA, UBE2C, LRRCC1, GMPR, DHTKD1, SERPINF1, TPSB2, HACD2, TGDS, ZNF296, CD59, SERPINF2, ASB2, PARP3, ATP6V0A2, ABL1, MTERF2, CBL, CALCRL, PLEKHA5, OSBPL9, CENPU, HMOX1, CRIP2, SNTB2, C1orf21, ICAM3, STMN1, ACTN1, SLC66A1, LACC1, LIMA1, RAB32, GYPC, SLC9A7, NBEAL2, MSL3, TMEM260, PXN, KIAA1958, ARHGAP11B, FZD3, CYP2E1, CCDC6, CDKN2D, MYC, PLPP3, TMEM97, DUSP18, TK1, CCDC71L, MPEG1, ICOSLG, MYCL, TSPAN33, GCSAM, CCND1, STX3, AP3M2, BATF3, PTGER3, ADISSP, PTK2, SLC24A4, B3GNT7, PRKAR2B, RMI2, PSEN2, ADORA2B, FGD6, PPM1M, CTNNAL1, CSRP1, DUSP4, PIK3CB, HSDL2, WDFY4, BCL6, RAB11FIP1, DMD, LPP, THRB, C1orf54, CCNB1, RHEX, ELOVL5, ST3GAL2, MAD2L1, MGLL, TLR3, RAB29, SHISA4, RUBCNL
Column: JEM_20240045_TableS2.xls-Maier_DCsigs-human_DC1_genes

Genes (671): BAZ2B, GK, HSPA6, GLUL, IRS2, HIBADH, PTK2B, IL18, MT2A, MACC1, DOK2, PLSCR1, BCL2, MSRB2, ABHD12, CLEC4E, P2RY13, APOL4, TSPAN14, CFP, PHACTR1, PIP4K2A, CD33, IL1A, INSR, SNAI1, FNDC3B, HCAR2, BCO2, CCL2, GAS2L1, SEMA4D, SNCA, USP36, CD1A, THAP2, MAFB, RCAN1, SDS, HERPUD1, NFKBIZ, VPS37B, RFX2, DPEP2, HYCC1, SUSD1, LRRC25, GIMAP7, MYL9, SLCO2B1, CCR5, SH3BP5, PSTPIP2, PPP1R14A, HELZ2, NR4A3, PPARD, CLN8, WNT5A, ADAM9, TIPARP, MID1IP1, TGIF1, YWHAH, PMP22, A2M, PPM1N, ARL5B, GBP1, LILRB1, DPYD, THADA, SLC1A3, DIAPH2, CASP1, B3GNT5, FHL3, FCGR2A, NFIL3, MS4A7, MT1M, RNF19B, ST3GAL6, COL9A2, PHLDA1, ASGR2, BCL7A, DUSP5, CALHM6, IRF2BPL, PRMT9, UTF1, MTR, LAMP3, NIBAN2, CREB5, CD300C, SYTL3, MBOAT7, CLEC10A, SRD5A3, TREM2, MEF2C, PDE3B, SLC7A7, TASL, NUDT3, ZNF267, TCF4, TNFRSF4, PDE4A, IL17RA, MANBA, RGS16, PDK4, LCP2, FPR3, JMY, ACSL3, HBEGF, PEA15, PPP1R3B, NAMPT, DAGLB, PIGA, ETHE1, S100A9, TFEC, CD1D, CX3CR1, TMEM176A, GABARAPL1, C1QC, IL1R1, PRKCA, TRIM14, IER3, SRGAP1, IFITM2, SNN, SLC11A1, GIMAP4, SPTY2D1, NR4A2, ZFP36L2, LILRB4, ATP6V1B2, TSC22D1, INSIG1, CCL20, ITSN1, PRDM1, STARD4, ZEB2, SORT1, SCPEP1, EAF2, EPS8, ALOX5AP, VSIG4, PTGS2, SPIB, BANP, ANKRD22, ZFAND5, ASGR1, SEMA6B, TGFBR2, RNFT1, CMTM3, MAML3, CCR6, IFITM1, ATP8B4, CD5, JAML, TLR2, MXD1, DENND3, NAT9, ARID5A, TREM1, RIPK2, PALLD, BTG1, CATSPER1, RCBTB2, CLEC11A, OGFRL1, CD300A, VEGFA, TNFAIP3, TNFSF13B, RNF125, ZNF791, FURIN, CLEC5A, GADD45B, IL7R, MPHOSPH6, GBP4, EVI5, PLEKHA1, ID3, GBP2, AKR1B1, NHERF1, LGALS8, LRP1, SORL1, NINJ1, CREBL2, AKR1C3, LPXN, MOB3B, GEM, SSBP2, ITGAV, CCL4L2, LATS2, PRKCH, SLC7A5, RASSF3, IFI44, ETV5, KCNN4, MGAT4A, FCER1A, OLR1, FBP1, PRAM1, CD300LF, MMP14, LAMP1, XAF1, CASP4, LMO2, PLD4, TMEM176B, VCAN, CYBB, PURB, DSC2, CD9, IL1B, TM6SF1, HK2, CD163, CLDN1, CHST11, NUP214, CXCL8, TNFRSF1B, SH3KBP1, FILIP1L, ZNF331, ALOX5, CCRL2, ACOT7, AVPI1, HGSNAT, ELL2, CD4, SFMBT2, SLC25A40, LRMDA, CA2, LIMS1, RASSF4, ITPR1, FLT1, C4orf33, CXCL2, CD300E, LPIN2, EIF2AK3, HNMT, FYB1, HCST, GLRX, SDSL, FIS1, KCTD5, FAM107B, GADD45G, ADGRE2, CD302, PROCR, IFITM3, ARHGAP24, N4BP2L1, LPAR6, SIRPA, FCGR2B, TMEM71, IER2, BHLHE41, ACSL1, IL3RA, F13A1, ADM, CREB3L2, CTSC, HPGD, JDP2, ENG, RNF13, PRNP, CDKN1A, FXYD5, CAPG, KDM6B, RIT1, AGTRAP, FRMD4B, MILR1, IFI6, ALG2, ALDH3B1, TNFSF12, SAV1, CEBPB, AREG, ITGAX, MB21D2, CCDC170, UPP1, ALCAM, DUSP22, SNX18, EMP1, SLC8A1, MALT1, PXK, FCN1, UTRN, SDC4, NFKBIE, DHRS9, CD207, IL13RA1, RAB9A, KCNAB2, LILRB2, EPB41L3, PIK3C2A, IL22RA2, SIGLEC7, CD1B, MS4A4A, FOXO3, LAIR1, SLC40A1, ANKRD28, JUNB, ZDHHC7, CHKA, ARRB2, NRN1, HPGDS, KYNU, MMP12, LRG1, REL, TNFSF9, THBS1, CD2, C5AR1, GPX7, KCNMB1, FCGR1A, CHD1, PTPN1, TMEM8B, XXYLT1, DEMA1, SRGN, KMO, PHLDB1, CACNA2D4, FKBP5, RHOB, STX11, PIK3CD, SERPINA1, VCL, SMAP2, CCL3L3, RBM47, IL27RA, CPM, APOL6, PILRA, RHOH, CYBRD1, ITGAM, AKAP12, ATP6V0A1, C1QB, CAMK1, CACNA2D3, ASPH, CXCL3, ENHO, TTYH3, CSF3R, C3, MKNK1, MS4A6A, PIK3IP1, NFKBIA, CTNND1, TNFRSF18, SMIM3, CD44, YPEL3, FOSL2, LILRA5, RNF145, C1QA, GPR183, AXL, SLC15A3, CCL3, STING1, SESN1, GATM, ZNF217, DOCK4, CSF1R, TOB1, RASAL3, SRGAP2B, PLIN2, DENND6B, CAVIN2, SWAP70, AOAH, PHACTR2, NECTIN2, CCL4, INHBA, GZMB, FGD4, RALA, MTHFD2, NUDT14, RUNX2, RENBP, CSTA, PTGS1, CARD9, RNF130, MTSS1, WDR55, HVCN1, PID1, PLAC8, IL1R2, CD14, PKIB, SLC16A3, QSOX1, CCDC50, HAS1, NPC2, NLRP3, CDCP1, CHRNE, CD180, DNASE2, RB1, IL10, ABL2, CH25H, CCL22, TMEM131L, GPR34, DEPTOR, TNFRSF21, SAMSN1, CCR7, TOM1, ATP11A, CEP85L, MPZL2, CREM, ANKRD37, SERINC5, SMIM30, MNDA, C12orf75, RETN, MSR1, PLAU, TMEM51, SIGLEC9, AFDN, PAPSS2, TRPM4, LYST, P2RX7, NUCB2, OPN3, PLEK2, GHRL, SKIL, COXFA4L3, SRBD1, LITAF, MRC1, PDCL3, EREG, PLAUR, IFI44L, PPP1R15B, FOSB, XBP1, SLC4A7, WBP1L, GSTM3, FMNL3, SOD2, OSM, IL4R, LTC4S, IL1RAP, ATG4C, EGR2, GALNT3, ADAMTSL4, ITPR2, FOXN3, RHBDF2, DUSP6, CD6, ETS2, ITM2B, PPP1R16A, CCND2, SPP1, ARHGAP26, LILRB3, ZC3H12A, CYSLTR1, MAFF, ITGA5, PAG1, AGAP3, CD1E, CTSA, CD109, MPP1, CHD3, CD1C, GIMAP2, MMP9, IGSF6, CCL17, STX6, ARRDC3, LGALS3BP, CYRIA, ADPRH, PLXNC1, NCF2, IL1RN, RNF213, GBGT1, TNFRSF1A, DDX60L, EGR1, ARID5B, PLAGL1, ATF3, TACC1, SKI, HES4, TCHH, GPR84, G0S2, CHML, PLXDC2, CCDC107, SPTLC2, SUCNR1, TRAF3IP3, RGS2, EBI3, C1orf56, TYROBP, RASGEF1B, MCTP1, FCGBP, FCGR3A, GAPT, CACUL1, CCR1, CLEC4A, C3AR1, ITPRIP, ATP6AP2, TAGAP, S100A13, AFF3, CYB5D1, CARD16, IRAK3, FAS, NAIP, ATG7, STAC3, LST1, RAPH1, CPED1, ARHGEF40, AZI2, FPR1, SAP30, RTN1, MEGF9, DDHD1, SCARB2, PRKCD, NCOA4, DYNLT1, PRKAG2, CEBPD, CHSY1, ARHGAP18, HSPBAP1, PTGIR, ATP13A3, NSUN6, ABHD15, ANKH, LILRA1, CEACAM4, RHOQ, TMCC3, FAM43A, PTAFR, UBAC2, CD36, ERCC1, IL12RB1, CLCN5, IRF4, NFKB1, RPS4Y1, NINJ2, FCER1G, CTSB, CDIP1, CD68, SLC16A10, ETV3, HIF1A, DAB2, PNRC1, MMP19, BAIAP2, LYSMD2, SLA, CTSH, GNAQ, AMPD2, S100A4, SATB1, STAT4, ARRDC2
Column: JEM_20240045_TableS2.xls-Maier_DCsigs-human_DC2_genes

Genes (271): IL12B, MGLL, CREBRF, GRK3, TRIP10, ACOT13, ZC3H7B, TMCC3, DTWD2, ST8SIA1, CYB5A, TIAM2, RFTN1, EPSTI1, CRLF2, TMEM268, SIAH2, NXPH3, TRAF1, CD274, RABGAP1, MELTF, TNFRSF11A, IL6, SH3PXD2A, USP12, EPOP, LY75, DEPP1, CBLB, CEP135, TNNT2, CSF2RB, HOPX, DNAH11, KIF2A, APOBEC3H, NABP1, BICDL1, PALLD, DSG2, SYNPO, FOXO1, IL32, GBP4, TMEM176B, MREG, TXN, MAP4K4, MINK1, CXCL9, NUB1, SNN, NOS1, TFPI2, NAA25, BMAL2, LUZP1, L3MBTL4, EPB41L4A, CEP350, MAP3K6, MERTK, BIRC3, TMEM176A, ACHE, MOSPD2, PSD3, LYPD3, NCCRP1, SPRED2, CCL19, KLF5, TTYH2, ZNRF1, ANXA3, MYO1G, HSPB1, CCL22, HAPLN3, MBOAT2, FAM13A, GRSF1, SLC1A2, MACROH2A2, IL4I1, RYK, RASSF4, CCDC68, ANKRD33B, GPR153, MTSS1, TREML1, PPM1K, SINHCAF, TVP23A, SLC44A1, LRRK1, TNFAIP2, ABCB10, VAV2, SLC22A23, SLC6A12, ANKRD55, GCNT2, SLC7A11, NAPB, NMRK1, FRMD4A, RAB9A, CHST7, RAPH1, ARAP2, ARHGAP10, RARRES2, LMCD1, ZBTB10, TRAF2, SPPL2A, CFLAR, ABCC4, KDM2B, TNFAIP6, PTP4A3, BMP2K, USP54, CCR7, CD70, ADTRP, LAMP3, MAP3K14, ANO9, TBC1D8, TNFRSF11B, ETV7, PIK3CA, RNF207, S1PR1, CASP7, TPST1, RELB, GADD45G, AOC1, FSTL3, LAD1, HLX, MARCKS, GBP1, LYST, IZUMO4, UBD, CERS6, UPB1, STRIP2, HIVEP1, ATP11C, CHD3, IL15, NR6A1, SLC5A6, TMEM185A, RDX, CCDC81, MARCKSL1, RASGRF1, ATOX1, BET1, RCL1, GNG11, ST3GAL6, SYNPO2, FARP1, CYTH1, MMD, IGFBP4, GJB2, ZNF260, STK4, TLCD5, P2RY8, FXYD6, RPS27L, TRAF6, PVR, ISCU, TFPI, DCAF6, WNT5B, ASMTL, FAM20A, BTG1, SOCS2, BLVRA, NUAK2, PTGIR, ENTHD1, GRAMD1A, COL1A2, TMEM150C, LRP8, CLPTM1, BCL2L14, CCDC28B, DHX58, TUBB6, PPP1R16B, TNFRSF9, SLCO5A1, POLD1, CASZ1, CBX7, CDC42EP4, HMSD, HBB, TRABD2A, DAPP1, CD200, ZHX2, NDE1, HILPDA, TBC1D4, LRRC61, DUSP5, GADD45A, CCNG2, TOGARAM1, NRP2, ATP8A1, PDCD1LG2, PRRG4, SNX11, ADAM12, TCAF2, CNN3, EDARADD, ENO3, NRXN2, FAS, CXCL13, IL6ST, OPTN, ANTXR2, ARHGAP22, ZMAT3, GPR157, PLCL1, SMOC1, VTN, POGLUT1, JADE3, PLEKHG1, LIMCH1, NEK6, TRAFD1, CXCL11, CXCL10, DRC9, CD40, TUBB2B, RNF150, FSCN1, PTPRF, EBI3, IL21R, ERICH1, EPHX2, TNFSF4, PLAAT3, IL7R, H6PD, IRF1
Column: JEM_20240045_TableS2.xls-Maier_DCsigs-human_mregDC_genes

Paper: PMC11157455
